Paper: PMC9885479
Source: Rummagene, which extracts columns of genes from supplementary tables. Genes are given as human symbols even where the study used another organism, and not in the table's order.

Column: IWJ-20-529.nxml--Immune_checkpoint
Caption: differences in several immune checkpoints between normal tissue and DUs. Compared with normal tissue, CD**2**  The differences of immune checkpoints in normal tissue and diabetic ulcers (DUs)CD274CTLA4HAVCR2LAG3PDCD1PDCD1LG2SIGLEC15TIGIT
Genes (8): LAG3, PDCD1, HAVCR2, TIGIT, PDCD1LG2, CTLA4, SIGLEC15, CD274
